Paper: PMC10932545
Source: Rummagene, which extracts columns of genes from supplementary tables. Genes are given as human symbols even where the study used another organism, and not in the table's order.

Column: elife-91666-supp8.xlsx-Sheet1-Antibodies_used_in_this_study
Genes (22): AKAP3, CUL1, DDX4, GAPDH, H2BC21, MFN2, MYC, ODF2, PHF7, PIWIL1, PRM2, PRMT6, RBX1, RNF8, SKP1, SRSF2, SRSF3, SRSF9, TNP1, TSSK4, TSSK6, UPF1
